Paper: PMC12631175
Source: Rummagene, which extracts columns of genes from supplementary tables. Genes are given as human symbols even where the study used another organism, and not in the table's order.

Column: ijbsv21p6794s1.pdf-3-Gene
Genes (7): IL6, CD163, GDF15, IL1B, GAPDH, MRC1, CD86
